Gene lists read by software from the paper's tables and supplementary files (Rummagene). Names were converted to human gene symbols, whatever the organism studied; row order is not kept.

Genes (7): C2, C4A, C5, C3, C6, C9, C7
Column: 41467_2024_50927_MOESM4_ESM.pdf-0-C1; 41467_2024_50927_MOESM4_ESM.pdf-7-C1

Paper: PMC11324943
